Paper: PMC9493103 (part 1 of 2)
Source: Rummagene, which extracts columns of genes from supplementary tables. Genes are given as human symbols even where the study used another organism, and not in the table's order.

Column: Table_2.xlsx-DEGs_PsA_vs_RA-Gene_name
Caption: n=7 and non-responders (NR, n=13) at different time points after initiation of treatment ( **Supplementary Table 2**)  Click here for additional data file
Genes (368): ABCA13 ABCG2 ACCS ACKR1 ADAM33 ADAMTS2 ADCY6 AFF3 AHSP AK1 AKAP5 AKR1C1 ALAS2 ALS2CL ANK1 ANKDD1A ANKRD22 ANKRD24 ANKUB1 APOBEC3B APOL4 AQP1 ARHGAP22 ARHGAP42 ARHGEF17 ARMH1 ASAP3 ASIC3 ASPM ATP2A1 ATP2C2 AZU1 BANK1 BCAM BCL2L1 BCL2L15 BEND4 BEND7 BHLHE41 BLK BLNK BLVRB BPI BTNL9 C1QTNF12 C1S C1orf87 C20orf204 C3 C4BPA CA1 CACNG8 CALHM6 CAMP CAV1 CAVIN1 CAVIN3 CCDC183 CCDC50 CCDC80 CCN1 CCR5 CCR9 CD109 CD1C CD200 CD300H CD79A CD79B CDC42EP1 CEACAM6 CEACAM8 CEMIP CHAD CHIT1 CIMAP1B CITED4 CLEC17A CNTNAP2 COBLL1 COCH COL12A1 COL16A1 COL17A1 COL1A1 COL1A2 COL24A1 COL3A1 COL4A3 COL4A4 COL5A1 COL5A2 COL5A3 COL6A1 COL6A2 COL6A3 CPT1B CR2 CRABP2 CRISP3 CTSE CTSG CXCR6 CYB5R2 CYP2D6 DCN DDX43 DEFA3 DEFA4 DENND5B DKK3 DMRTC2 DNAH17 DNASE1L3 DOK7 DRD4 DYTN E2F5 EBF1 EBF4 ECHDC3 EFEMP2 EHD2 EIF1AY ELANE EMILIN1 EML6 ENTPD2 EPB41L4A ERAP2 EREG FADS2 FAM111B FAM167A FANCB FBLN1 FBN1 FBXO24 FCRL1 FCRL2 FCRL5 FCRLA FECH FGF13 FKBP10 FLT3LG FN1 GAS6 GATM GDF7 GDPD5 GEN1 GJC2 GLDC GLI1 GLRX5 GNAL GNL3L GPC1 GPM6A GPNMB GPR146 GPR82 GPT2 GPX1 GREM1 GRIK4 GYPB GZMK H2BC9 H3C6 HBA1 HBB HBD HBM HBQ1 HLA-DQB1 HLA-DRB5 HPN HSPB1 IGF2BP2 IGFBP3 IGFBP4 IGFBP6 IL27 IL7 ITGA7 ITLN1 JADE3 JCHAIN JUP KCNAB3 KIR2DL4 KIR3DL1 KIR3DL2 KLC3 KLHDC8A KLHL14 KLK1 KRT1 LAIR2 LAMB2 LCN2 LGALS3 LILRA4 LOX LRP5 LRRN1 LTC4S LTF LYG1 M1AP MATR3 MCOLN3 MDK MED12L MEF2B MERTK MMP1 MMP19 MMP2 MMP8 MMP9 MN1 MPO MROH6 MS4A1 MS4A3 MSANTD1 MUC1 MUC20 MXRA8 MYH7B NBPF20 NCAPG2 NEFL NFIX NHLH1 NIPSNAP3B NOXA1 NRG1 NXN NXPH4 OLFM4 OLR1 OR2B6 OSBP2 OSBPL10 P2RY10 P2RY12 PADI6 PAGE2B PAQR6 PARM1 PAWR PAX5 PCDH9 PCGF2 PCOLCE PDCD1 PGAM2 PGBD5 PGF PGLYRP1 PHEX PHF24 PILRB PITPNM3 PLA2G4C PLEKHG1 PLEKHN1 PLSCR3 PLVAP PMEPA1 POLR2J3 POMC POSTN POU2AF1 PPDPF PRKG2 PRR22 PRRT4 PRSS41 PTPRK PTX3 RAB2B RAB30 RALGPS2 RDH13 REELD1 RHBDL1 RHCE RPGRIP1L RTP5 RUFY4 SAMD14 SCARF1 SCARF2 SCO2 SELENBP1 SERPINE1 SERPINE2 SFRP2 SGPP2 SHISA7 SHROOM1 SIGLEC6 SLC14A1 SLC2A5 SLC4A1 SLC60A2 SLC67A1 SLC6A8 SLIT3 SMIM1 SMIM24 SNCA SNX25 SPIB SPTB SSPN ST20-MTHFS SULT1A2 SYNPO TBC1D19 TCF4 TCN1 TEAD2 TENT5C TESC TG THBS2 THEM5 THNSL2 THY1 TIGIT TIMP3 TMEM119 TMEM158 TMEM240 TMEM67 TMPRSS9 TNC TNFRSF13B TNFRSF17 TNXB TREML4 TRIM66 TRIM7 TSPAN3 TSPAN32 TSPAN4 TUBA8 TWIST2 UBB UCN UGT8 UTF1 VNN1 VSTM1 WFIKKN1 WNT16 XCL1 ZBTB16 ZBTB32 ZDHHC19 ZNF587 ZNF860

Column: Table_2.xlsx-DEGs_PsA_vs_RA-Gene_stable_ID
Caption: n=7 and non-responders (NR, n=13) at different time points after initiation of treatment ( **Supplementary Table 2**)  Click here for additional data file
Genes (369): ABCA13 ABCG2 ACCS ACKR1 ADAM33 ADAMTS2 ADCY6 AFF3 AHSP AK1 AKAP5 AKR1C1 ALAS2 ALS2CL ANK1 ANKDD1A ANKRD22 ANKRD24 ANKUB1 APOBEC3B APOL4 AQP1 ARHGAP22 ARHGAP42 ARHGEF17 ARMH1 ASAP3 ASIC3 ASPM ATP2A1 ATP2C2 AZU1 BANK1 BCAM BCL2L1 BCL2L15 BEND4 BEND7 BHLHE41 BLK BLNK BLVRB BPI BTNL9 C1QTNF12 C1S C1orf87 C20orf204 C3 C4BPA CA1 CACNG8 CALHM6 CAMP CAV1 CAVIN1 CAVIN3 CCDC183 CCDC50 CCDC80 CCN1 CCR5 CCR9 CD109 CD1C CD200 CD300H CD79A CD79B CDC42EP1 CEACAM6 CEACAM8 CEMIP CHAD CHIT1 CIMAP1B CITED4 CLEC17A CNTNAP2 COBLL1 COCH COL12A1 COL16A1 COL17A1 COL1A1 COL1A2 COL24A1 COL3A1 COL4A3 COL4A4 COL5A1 COL5A2 COL5A3 COL6A1 COL6A2 COL6A3 CPT1B CR2 CRABP2 CRISP3 CTSE CTSG CXCR6 CYB5R2 CYP2D6 DCN DDX43 DEFA3 DEFA4 DENND5B DKK3 DMRTC2 DNAH17 DNASE1L3 DOK7 DRD4 DYTN E2F5 EBF1 EBF4 ECHDC3 EFEMP2 EHD2 EIF1AY ELANE EMILIN1 EML6 ENTPD2 EPB41L4A ERAP2 EREG FADS2 FAM111B FAM167A FANCB FBLN1 FBN1 FBXO24 FCRL1 FCRL2 FCRL5 FCRLA FECH FGF13 FKBP10 FLT3LG FN1 GAS6 GATM GDF7 GDPD5 GEN1 GJC2 GLDC GLI1 GLRX5 GNAL GNL3L GPC1 GPM6A GPNMB GPR146 GPR82 GPT2 GPX1 GREM1 GRIK4 GYPB GZMK H2BC6 H2BC9 H3C6 HBA1 HBB HBD HBM HBQ1 HLA-DQB1 HLA-DRB5 HPN HSPB1 IGF2BP2 IGFBP3 IGFBP4 IGFBP6 IL27 IL7 ITGA7 ITLN1 JADE3 JCHAIN JUP KCNAB3 KIR2DL4 KIR3DL1 KIR3DL2 KLC3 KLHDC8A KLHL14 KLK1 KRT1 LAIR2 LAMB2 LCN2 LGALS3 LILRA4 LOC122539214 LOX LRP5 LRRN1 LTC4S LTF LYG1 M1AP MATR3 MCOLN3 MDK MED12L MERTK MMP1 MMP19 MMP2 MMP8 MMP9 MN1 MPO MROH6 MS4A1 MS4A3 MSANTD1 MUC1 MUC20 MXRA8 MYH7B NBPF20 NCAPG2 NEFL NFIX NHLH1 NIPSNAP3B NOXA1 NRG1 NXN NXPH4 OLFM4 OLR1 OR2B6 OSBP2 OSBPL10 P2RY10 P2RY12 PADI6 PAGE2B PAQR6 PARM1 PAWR PAX5 PCDH9 PCGF2 PCOLCE PDCD1 PGAM2 PGBD5 PGF PGLYRP1 PHEX PHF24 PILRB PITPNM3 PLA2G4C PLEKHG1 PLEKHN1 PLSCR3 PLVAP PMEPA1 POLR2J3 POMC POSTN POU2AF1 PPDPF PRKG2 PRR22 PRRT4 PRSS41 PTPRK PTX3 RAB2B RAB30 RALGPS2 RDH13 REELD1 RHBDL1 RHCE RPGRIP1L RTP5 RUFY4 SAMD14 SCARF1 SCARF2 SELENBP1 SEPTIN5 SERPINE1 SERPINE2 SFRP2 SGPP2 SHISA7 SHROOM1 SIGLEC6 SLC14A1 SLC2A5 SLC4A1 SLC60A2 SLC67A1 SLC6A8 SLIT3 SMIM1 SMIM24 SNCA SNX25 SPIB SPTB SSPN ST20-MTHFS SULT1A2 SYNPO TBC1D19 TCF4 TCN1 TEAD2 TENT5C TESC TG THBS2 THEM5 THNSL2 THY1 TIGIT TIMP3 TMEM119 TMEM158 TMEM240 TMEM67 TMPRSS9 TNC TNFRSF13B TNFRSF17 TNXB TREML4 TRIM66 TRIM7 TSPAN3 TSPAN32 TSPAN4 TUBA8 TWIST2 UBB UCN UGT8 UTF1 VNN1 VSTM1 WFIKKN1 WNT16 XCL1 ZBTB16 ZBTB32 ZDHHC19 ZNF587 ZNF860

Column: Table_2.xlsx-CellChat_Healthy_LigandReceptor-ligand
Caption: n=7 and non-responders (NR, n=13) at different time points after initiation of treatment ( **Supplementary Table 2**)  Click here for additional data file
Genes (67): AGRN ANXA1 APP BMP6 C3 C5 CADM1 CD46 CDH2 COL1A1 COL1A2 COL6A1 COL6A2 COL6A3 COL9A2 CSF1 CXCL1 EFNB1 FN1 GDF11 HLA-DPA1 HLA-DPB1 HLA-DRB5 HLA-G HSPG2 ICAM2 ITGB2 JAG1 JAG2 JAM3 LAMA2 LAMA5 LAMB2 LAMB3 LAMC1 LGALS9 MDK MIF MPZ MPZL1 NAMPT NEGR1 NRG1 NRXN2 PDGFA PDGFD PECAM1 POSTN PTPRM SELL SELPLG SEMA3B SEMA3C SEMA4A SEMA4D SEMA7A TGFB1 TGFB3 THBS1 THBS2 THBS3 THBS4 THY1 TNC TNFSF10 TNXB WNT5B

Column: Table_2.xlsx-CellChat_Healthy_LigandReceptor-receptor
Caption: n=7 and non-responders (NR, n=13) at different time points after initiation of treatment ( **Supplementary Table 2**)  Click here for additional data file
Genes (49): ACKR3 C5AR1 CADM1 CD4 CD44 CD72 CD74 CDH2 CSF1R CXCR1 CXCR2 DAG1 EPHB1 EPHB2 EPHB3 EPHB4 FPR1 FZD1 FZD2 FZD5 FZD6 ICAM2 INSR JAG1 JAM3 LILRB2 LRP1 MPZ MPZL1 NEGR1 NLGN2 NOTCH1 NOTCH4 NUCLEOLIN PDGFRB PECAM1 PLXNB1 PLXNB2 PLXNB3 PLXNC1 PLXND1 PODXL PTPRC PTPRM SDC2 SDC4 SELL SV2A TNFRSF10A

Column: Table_2.xlsx-CellChat_Psa_LigandReceptor-ligand
Caption: n=7 and non-responders (NR, n=13) at different time points after initiation of treatment ( **Supplementary Table 2**)  Click here for additional data file
Genes (74): ADGRE5 AGRN ANXA1 APP BMP6 CADM1 CD46 COL1A1 COL1A2 COL6A1 COL6A2 COL6A3 COL9A2 CSF1 CXCL1 EFNA4 EFNB1 FN1 GDF11 HLA-DMA HLA-DPA1 HLA-DPB1 HLA-DRA HLA-DRB1 HLA-DRB5 HLA-G HSPG2 ICAM2 IL16 ITGB2 JAG1 JAM3 L1CAM LAMA2 LAMB2 LAMB3 LAMC1 LGALS9 MADCAM1 MDK MIF MPZ MPZL1 NAMPT NEGR1 NRG1 NRXN2 PDGFA PDGFD PECAM1 PGF POSTN PTPRM SELL SELPLG SEMA3B SEMA3C SEMA4A SEMA4D SEMA7A TGFB1 TGFB3 THBS1 THBS2 THBS3 THBS4 THY1 TNC TNFSF10 TNXB VEGFA VEGFB VWF WNT5B

Column: Table_2.xlsx-CellChat_Psa_LigandReceptor-receptor
Caption: n=7 and non-responders (NR, n=13) at different time points after initiation of treatment ( **Supplementary Table 2**)  Click here for additional data file
Genes (54): ACKR3 CADM1 CD36 CD4 CD44 CD55 CD72 CD74 CSF1R CXCR1 CXCR2 DAG1 EPHA2 EPHB1 EPHB3 EPHB4 FLT1 FPR1 FZD1 FZD2 FZD3 FZD5 FZD6 ICAM2 INSR JAG1 JAM3 L1CAM LILRB2 LRP1 MADCAM1 MPZ MPZL1 NEGR1 NLGN2 NOTCH1 NOTCH2 NOTCH4 NUCLEOLIN PDGFRB PECAM1 PLXNB1 PLXNB2 PLXNB3 PLXNC1 PLXND1 PODXL PTPRC PTPRM SDC2 SDC4 SELL SV2A TNFRSF10A

Column: Table_1.xlsx-Differentially_Expressed_Genes-Gene_stable_ID
Caption: 67 genes specific for PsA, comprising the “PsA-specific gene set” ( Figure 3B , **Supplementary Table 1**)  Click here for additional data file
Genes (284): ABCA10 ABLIM3 ACAD11 ACCS ACHE ADAM33 ADGRA3 AGAP4 ALDH2 ALDH7A1 ALDH8A1 ANG ANK1 ANKRD22 ANKRD36B ANKRD9 ANXA3 ANXA9 AP1M2 AP1S3 ARHGEF37 ARRDC4 ASGR2 ATF7-NPFF AURKB B3GALT2 BABAM1 BCAT1 BCL2L1 BEX3 BPGM C13orf46 C1QB C1QC C1S C9orf78 CA6 CABP5 CACNA2D2 CATIP CAV1 CAVIN3 CCN1 CCZ1B CD300E CDHR1 CDKN1A CETP CHD4 CHPT1 CKAP4 CLDN12 CLEC11A CLEC4E CLHC1 CLIC3 CLU CMTM5 COL12A1 COL1A1 COL1A2 COL3A1 COL5A1 COL5A2 COL6A1 COL6A3 CPLANE1 CTDSPL CTNNAL1 CTSG CTTN CYB5R2 DACT1 DCAF12 DCN DDX3Y DDX43 DMTN DTHD1 E2F1 E2F2 EEF1AKMT1 EGF EGFL7 ELOVL7 ENPP5 EPHA2 EPSTI1 ERAP2 ERCC5 EREG ERFE ESAM F2RL3 FAM20A FARP1 FBLN2 FCGR1A FECH FHL2 FN1 FOLR3 FPR3 FSTL3 FZD5 GAS2L1 GDPGP1 GMPR GP1BA GPR84 GPRC5B GREM1 GRIK4 GRM2 GSDMA GTF2H2 GTF3C6 H1-0 H2BC8 HBG1 HBG2 HOMER2 IFI6 IFIT1 IFIT3 IGFBP2 ITGA2B ITGB3 ITGB5 JAKMIP2 KCNIP2 KCNK17 KDM5D KIR2DL1 KLRK1 KREMEN1 KRT23 KYNU L3HYPDH LAMP3 LCN8 LGALS2 LILRB4 LILRB5 LIPN LMNA LOC102724594 LRP5 LRRC32 LTBP1 MACROD2 MAK MAP1A MARCO MILR1 MMP2 MMP23B MPIG6B MPO MSR1 MYADM MYL6B MYL9 MYZAP NBPF20 NCR3LG1 NEBL NECTIN2 NEGR1 NID1 NLN NMUR1 NOMO3 NRG1 NRGN OLFM1 OLFM4 OR2W3 PARL PARVB PCSK6 PCYT1B PDGFA PDK4 PDLIM1 PLCH2 PLCXD2 POSTN PPP1R15A PPP1R9A PROS1 PRR33 PRRG4 PTGDR PTGS1 RAB13 RAB3D RGS16 RHEX RIMBP2 RNF10 RNF208 RNFT2 RPH3A RPS4Y1 RSAD2 RTN4IP1 SAMD14 SDC4 SEC14L5 SEMA6B SERPINB10 SH3BGRL2 SH3TC2 SHROOM1 SIAH2 SIRT4 SLC16A10 SLC31A2 SLC5A5 SLC67A2 SLC6A8 SLC6A9 SLC8A3 SMCO4 SMOX SNX32 SOX6 SPARC SPON1 SPON2 SPR SPRY2 SPTA1 SPTB SQOR STON2 SULT1A2 SYCP2L SYTL4 TBC1D8B TCN2 TDRP TENT5C TGFB1I1 THBS1 THY1 TIMP1 TIPE1 TLCD4 TMA7B TMC5 TMCC2 TMEM200B TMEM255B TMEM81 TMSB4Y TMTC1 TNC TNFAIP6 TNFSF9 TNNT1 TNS1 TREML1 TSPAN2 TSPAN33 TSPAN9 TSPOAP1 TTC7B TUFT1 TXK TXNDC5 UBE2C UQCRHL USP9Y UTY VNN1 WASF1 ZBTB16 ZFP28 ZFY ZNF154 ZNF600 ZNF749

Column: Table_1.xlsx-Differentially_Expressed_Genes-Gene_name
Caption: 67 genes specific for PsA, comprising the “PsA-specific gene set” ( Figure 3B , **Supplementary Table 1**)  Click here for additional data file
Genes (282): ABCA10 ABLIM3 ACAD11 ACCS ACHE ADAM33 ADGRA3 AGAP4 ALDH2 ALDH7A1 ALDH8A1 ANG ANK1 ANKRD22 ANKRD36B ANKRD9 ANXA3 ANXA9 AP1M2 AP1S3 ARHGEF37 ARRDC4 ASGR2 AURKB B3GALT2 BABAM1 BCAT1 BCL2L1 BEX3 BPGM C13orf46 C1QB C1QC C1S C9orf78 CA6 CABP5 CACNA2D2 CATIP CAV1 CAVIN3 CCN1 CCZ1B CD300E CDHR1 CDKN1A CETP CHD4 CHPT1 CKAP4 CLDN12 CLEC11A CLEC4E CLHC1 CLIC3 CLU CMTM5 COL12A1 COL1A1 COL1A2 COL3A1 COL5A1 COL5A2 COL6A1 COL6A3 CPLANE1 CTDSPL CTNNAL1 CTSG CTTN CYB5R2 DACT1 DCAF12 DCN DDX3Y DDX43 DMTN DTHD1 E2F1 E2F2 EEF1AKMT1 EGF EGFL7 ELOVL7 ENPP5 EPHA2 EPSTI1 ERAP2 ERCC5 EREG ERFE ESAM F2RL3 FAM20A FARP1 FBLN2 FCGR1A FECH FHL2 FN1 FOLR3 FPR3 FSTL3 FZD5 GAS2L1 GDPGP1 GMPR GP1BA GPR84 GPRC5B GREM1 GRIK4 GRM2 GSDMA GTF2H2 GTF3C6 H1-0 HBG1 HBG2 HOMER2 IFI6 IFIT1 IFIT3 IGFBP2 ITGA2B ITGB3 ITGB5 JAKMIP2 KCNIP2 KCNK17 KDM5D KIR2DL1 KLRC4-KLRK1 KLRK1 KREMEN1 KRT23 KYNU L3HYPDH LAMP3 LCN8 LGALS2 LILRB4 LILRB5 LIPN LMNA LOC102724594 LRP5 LRRC32 LTBP1 MACROD2 MAK MAP1A MARCO MILR1 MMP2 MMP23B MPIG6B MPO MSR1 MYADM MYL6B MYL9 MYZAP NBPF20 NCR3LG1 NEBL NECTIN2 NEGR1 NID1 NLN NMUR1 NOMO3 NRG1 NRGN OLFM1 OLFM4 OR2W3 PARL PARVB PCSK6 PCYT1B PDGFA PDK4 PDLIM1 PLCH2 PLCXD2 POSTN PPP1R15A PPP1R9A PROS1 PRR33 PRRG4 PTGDR PTGS1 RAB13 RAB3D RGS16 RHEX RIMBP2 RNF10 RNF208 RNFT2 RPH3A RPS4Y1 RSAD2 RTN4IP1 SAMD14 SDC4 SEC14L5 SEMA6B SERPINB10 SH3BGRL2 SH3TC2 SHROOM1 SIAH2 SIRT4 SLC16A10 SLC31A2 SLC5A5 SLC67A2 SLC6A8 SLC6A9 SLC8A3 SMCO4 SMOX SNX32 SOX6 SPARC SPON1 SPON2 SPR SPRY2 SPTA1 SPTB SQOR STON2 SULT1A2 SYCP2L SYTL4 TBC1D8B TCN2 TDRP TENT5C TGFB1I1 THBS1 THY1 TIMP1 TIPE1 TLCD4 TMC5 TMCC2 TMEM200B TMEM255B TMEM81 TMSB4Y TMTC1 TNC TNFAIP6 TNFSF9 TNNT1 TNS1 TREML1 TSPAN2 TSPAN33 TSPAN9 TSPOAP1 TTC7B TUFT1 TXK TXNDC5 UBE2C UQCRHL USP9Y UTY VNN1 WASF1 ZBTB16 ZFP28 ZFY ZNF154 ZNF600 ZNF749

Column: Table_1.xlsx-WGCNA-Gene_name
Caption: 67 genes specific for PsA, comprising the “PsA-specific gene set” ( Figure 3B , **Supplementary Table 1**)  Click here for additional data file
Genes (1548): A4GALT AAAS AACS AARS2 AATF ABCA10 ABCA2 ABCA7 ABCB8 ABCC10 ABHD17A ACAD11 ACADS ACADVL ACAP1 ACAP3 ACBD4 ACBD6 ACCS ACE ACO1 ACSF3 ACSM3 ACTR1B ACTR3B ACTR5 ACVR1C ADA ADA2 ADAM33 ADAMTS10 ADARB2 ADCK5 ADCY7 ADD1 ADGRB1 ADGRB2 ADGRE1 ADI1 ADIPOR2 AFDN AFF2 AFG3L2 AFTPH AGAP4 AGAP6 AGBL2 AGBL3 AGGF1 AHI1 AHR AIRE ALS2CL ANAPC2 ANAPC5 ANG ANKMY1 ANKRD12 ANKRD23 ANKRD35 ANKRD36 ANKS3 ANO8 ANO9 ANXA11 AP1G2 AP1S3 AP2M1 AP4E1 AP4M1 AP4S1 APH1A APOBEC3H ARF3 ARF4 ARF6 ARFGAP2 ARFIP2 ARGLU1 ARHGAP10 ARHGAP19 ARHGAP33 ARHGEF1 ARHGEF19 ARHGEF4 ARL10 ARL15 ARL6IP5 ARMC12 ARMCX1 ARMCX6 ARMH1 ARRDC4 ARSB ARSD ASH2L ASIC3 ASNS ATAD3A ATAD3B ATAT1 ATF7 ATF7IP2 ATG16L1 ATG4C ATG4D ATL3 ATP1B3 ATP2C2 ATXN2L ATXN7 AUP1 AVPR1A AZIN1 AZIN2 B3GALT2 B3GNT5 B4GALT1 B4GALT7 BAG5 BAIAP2L2 BAP1 BARD1 BBS5 BCORL1 BDH2 BEND3 BHLHE40 BICDL1 BLOC1S6 BMP1 BMS1 BNIP3 BOLA1 BORCS7 BRAP BRD1 BRI3BP BSDC1 BTBD6 BTNL9 C12orf76 C17orf58 C17orf67 C1QTNF6 C1S C1orf115 C1orf159 C1orf35 C1orf56 C2orf92 C6orf47 C6orf89 C8G CA13 CACNA1F CACNA2D3 CACNB1 CALHM6 CALM1 CALM3 CALR CALU CALY CAPN10 CAPN12 CAPN3 CAPZB CARMIL2 CARMIL3 CARS2 CASP2 CASP3 CATSPERG CAV1 CAVIN1 CBLN3 CBX8 CC2D1B CCDC107 CCDC112 CCDC117 CCDC14 CCDC154 CCDC170 CCDC18 CCDC25 CCDC57 CCDC62 CCDC78 CCDC97 CCHCR1 CCL4L2 CCN1 CCN2 CCND1 CCND2 CCNI2 CCNK CCNL2 CCNT1 CCT4 CCT8 CD101 CD1A CD4 CD44 CDAN1 CDC42BPG CDC5L CDC73 CDIP1 CDK10 CDK11A CDK5R1 CDK9 CDV3 CEACAM21 CELSR3 CEMIP CEMIP2 CENPB CENPE CENPT CENPX CEP131 CEP164 CEP57L1 CEP83 CETN2 CFAP410 CFAP70 CFL2 CGAS CGRRF1 CHI3L1 CHKB CHMP3 CHP1 CHRNE CHTF18 CIAO3 CIITA CILP CKAP4 CKS1B CLCN2 CLCN3 CLCN6 CLDN11 CLDN7 CLEC4D CLIC3 CLIC5 CLK2 CLN6 CLP1 CLSTN1 CLSTN3 CMKLR1 CMPK1 CMTM1 CNIH3 CNN2 CNNM4 CNOT2 CNOT6 CNOT7 CNP CNTNAP1 COG3 COL12A1 COL16A1 COL1A1 COL1A2 COL3A1 COL5A1 COL5A3 COL6A1 COL6A3 COLQ COPG2 COQ4 COQ6 CORO2A COX15 CPSF1 CPSF2 CPSF3 CPT1B CPT2 CRCP CREB3L4 CREBZF CRELD1 CRIP1 CRIP2 CRISPLD2 CRKL CRNKL1 CRTAP CSDE1 CSNK1G1 CSNK1G3 CSNK2A1 CSNK2A2 CSRP1 CSTF2 CTC1 CTNNBL1 CTSB CTSF CUL9 CXCL12 CXCR6 CXorf38 CYB5R5 CYBRD1 CYP2E1 CYP2R1 CZIB D2HGDH DAP3 DCAF7 DCBLD2 DCLRE1C DCN DCP2 DCTN5 DCUN1D3 DDB1 DDB2 DDI2 DDIT4 DDX39A DDX39B DDX3Y DDX47 DDX49 DDX51 DDX56 DDX6 DENND4B DFFA DGCR8 DGKK DHFR DHX16 DHX37 DHX57 DHX58 DHX9 DIDO1 DIP2A DIRAS1 DKK3 DLEU7 DLGAP3 DLL1 DNAAF10 DNAH1 DNAH10 DNAJB9 DNAJC14 DNAJC17 DNAJC3 DNASE1 DNASE1L3 DNHD1 DNMT1 DNPEP DPF2 DPF3 DPH1 DPP7 DR1 DSC2 DSTYK DTD2 DTX3 DUS1L DUS3L DUSP28 DUT DVL1 DVL2 DXO DYM DYNLL2 DYRK1A EAF1 EBF4 EDC4 EDEM1 EFEMP2 EFHC1 EFNA3 EFNB1 EGR1 EHD2 EID2B EIF1AD EIF1AY EIF2B4 EIF2B5 EIF3B EIF3D EIF4A1 EIF4EBP2 EIF5B ELAPOR2 ELF4 ELK3 ELL2 ELMO3 EME2 EML2 ENGASE ENO1 ENO3 ENOSF1 ENTPD6 EOLA2 EPB41 EPM2AIP1 ERAP2 ERBIN ERCC3 ERCC5 ERO1A ERVK3-1 EVL EXD3 EXOC6B EXOC7 EXOG EXOSC8 F11R F2RL1 F8A1 FAHD1 FAHD2A FAM114A2 FAM124B FAM13A FAM177A1 FAM193B FAM204A FAM209A FAM20B FAM216A FAM219B FAM234B FAM24B FAM50B FAN1 FANCA FASTK FASTKD3 FASTKD4 FBF1 FBLN1 FBLN2 FBLN5 FBN1 FBXL4 FBXL6 FBXL8 FBXO24 FBXO4 FBXO41 FBXO42 FBXO45 FBXW11 FBXW2 FBXW9 FCF1 FCHSD2 FDXACB1 FGFR4 FGFRL1 FHIP2B FHOD1 FKBP10 FKRP FLACC1 FLT4 FN1 FNBP4 FOXO3 FRRS1 FSTL1 FTSJ1 FXN G3BP2 GABBR1 GALK2 GALT GANC GAPVD1 GATAD2B GATD3 GCSAML GDF7 GDI2 GET4 GGA3 GGT7 GID8 GIMAP5 GLCE GLE1 GLG1 GLI4 GLTP GMCL1 GMEB1 GMPPA GMPPB GMPS GNAL GNLY GNPAT GNPDA1 GNRH1 GOLGA1 GOLGA6L9 GOLGA8A GOT1 GPAT2 GPC1 GPC2 GPI GPNMB GPR137B GPR20 GPRC5B GREM1 GRIK4 GRIN2D GRK4 GRK5 GRM2 GRPEL2 GSK3B GSTK1 GSTM1 GTF2A1 GTF2E1 GTF2F1 GTF2H2 GTF3C3 GTF3C5 GTSE1 H2AC25 H2AJ H4C16 H6PD HACD1 HADHA HAGHL HAPLN3 HAUS2 HAUS5 HAUS7 HAVCR2 HBG1 HBG2 HBS1L HCN2 HCN3 HDAC10 HDAC6 HDGFL2 HDHD3 HDLBP HECA HELLS HEMK1 HEXD HID1 HIPK1 HIPK2 HK1 HLA-F HMGXB3 HNRNPA1 HNRNPA1L3 HNRNPLL HNRNPM HNRNPU HOOK3 HPS4 HSD17B1 HSF4 HSP90AB1 HSPA1L HSPD1 HTATSF1 HTRA1 HUS1 HYI HYOU1 ICMT IDH3A IDUA IFRD2 IFT140 IFT27 IFT54 IFT74 IGFBP2 IGFBP5 IKBKB IL11RA IL2RG ILF3 IMMT INO80B INPP5E INPP5F INSIG1 INSR INTS3 INTS6L INVS IP6K2 IPO11 IQCB1 IQCE IRAK2 IRF9 ISLR IST1 ISYNA1 ITFG2 ITGA10 ITGA9 ITGAE ITIH4 ITPR3 ITPRIPL2 JADE1 JMJD7-PLA2G4B JPT2 JRK KANTR KAT2A KAT7 KATNIP KCNAB3 KCTD17 KCTD2 KCTD7 KDM4A KDM5D KEAP1 KHDC4 KIF3B KIFC2 KLHL17 KLHL24 KLHL3 KLHL34 KLRC1 KLRK1 KMT2B KPNA4 KPNA6 KRAS KRT1 KRTCAP3 L3HYPDH L3MBTL1 LAMB1 LARP4B LAT LBHD1 LCN12 LCN8 LCNL1 LCOR LDLRAD3 LENG8 LGALSL LIG1 LIN52 LIN7B LIN7C LIX1L LLGL2 LMF1 LMF2 LMLN LMNTD2 LNPEP LNPK LOX LOXL2 LPIN1 LRCH4 LRP12 LRRC24 LRRC37B LRRC47 LRRC59 LRRC75B LSM12 LSM14A LSM14B LTAP1 LTB4R2 LTK LUM LY75 LYG1 LYRM9 LYSMD4 LZTR1 LZTS3 MACROD2 MAGT1 MAMDC4 MAN2C1 MAP1LC3B2 MAP3K10 MAP3K14 MAP4K2 MAPK11 MAPK12 MAPK8IP3 MAPRE1 MARK3 MAZ MCCC1 MCM5 MDK MDM2 ME1 ME3 MEAK7 MED18 MED22 MED7 MEF2B MEF2C METTL16 METTL17 METTL22 METTL25B METTL2B METTL9 MICALL1 MIGA2 MINK1 MIOS MLEC MMGT1 MMP1 MMP2 MMS19 MNMIP1 MOB1A MOB1B MOGS MORN1 MOSMO MOV10 MPP2 MPP7 MPRIP MPZL3 MRI1 MRNIP MRPL38 MRPL41 MRPL46 MRPL52 MRPL55 MRPS25 MRRF MSANTD1 MSANTD2 MSANTD3 MSH6 MST1 MTA1 MTCH1 MTCH2 MTCL2 MTERF4 MTG1 MTPAP MUC20 MUL1 MUS81 MUTYH MXD4 MXRA5 MYBPC3 MYBPH MYCBP MYH10 MYO15B MYO18A MYO19 NAA40 NAA50 NADK2 NAIF1 NAXD NBEAL2 NCKAP1L NCOR1 NDRG1 NDRG3 NDUFA11 NDUFA13 NECAB3 NEFH NEGR1 NEIL1 NEIL2 NETO1 NEU3 NEURL4 NFATC2IP NFATC4 NFIA NHLH1 NIPA2 NIT1 NKAP NLGN2 NLRC5 NLRP1 NME3 NMRAL1 NOP14 NOP2 NPIPA1 NPRL2 NR2C1 NR2F6 NR4A2 NRAS NRBP2 NRP2 NRSN2 NSD1 NSMCE4A NSMF NSRP1 NSUN6 NUCKS1 NUDT16L1 NUMBL NUP42 NUTM2D NXF1 NXPE3 NYAP1 OBSCN ODC1 OGFOD2 OGT OPA3 OPN3 ORM1 ORMDL1 OSBPL7 OTUD1 OTUD7A OTULIN OVGP1 OXLD1 OXSM OXSR1 P3H1 P4HA1 P4HA2 P4HB P4HTM PA2G4 PAAF1 PABPC1L PABPC4 PACSIN1 PAFAH1B1 PAFAH1B2 PAFAH2 PAK2 PAN2 PAPOLG PAQR7 PARM1 PARP12 PARP3 PARVG PAXX PCDH12 PCED1A PCGF3 PCOLCE PCSK4 PCTP PDCD1 PDCD11 PDCL3 PDGFRA PDIA3 PDIA4 PDIA5 PDIA6 PDK4 PDLIM5 PEDS1 PEF1 PEX13 PEX6 PGBD2 PGBD4 PGLYRP2 PGM3 PGP PHACTR2 PHC1 PHF19 PHF20 PHPT1 PHYKPL PIDD1 PIEZO1 PIGG PIGH PIGL PIGO PIGP PIK3IP1 PINLYP PIP4K2C PIP4P1 PIP5K1A PITPNM3 PKM PKN1 PKP2 PLA2G6 PLAA PLAAT5 PLAGL2 PLBD2 PLCG1 PLCH2 PLEKHA2 PLEKHB2 PLEKHG2 PLEKHG4 PLEKHG5 PLEKHN1 PLK1 PLK3 PLPBP PLPP3 PLPP5 PLSCR3 PLXDC1 PLXNA3 PLXNB1 PMP22 PMPCA PNKP PNMA3 POFUT2 POLD1 POLD3 POLDIP3 POLE POLG POLG2 POLM POLR1G POLR2H POLRMT POMT1 POMT2 POSTN POU2F1 POU6F1 PPM1J PPM1L PPOX PPP1CB PPP1R10 PPP1R15B PPP1R35 PPP1R37 PPP1R3E PPP1R3F PPP2CB PPP3CB PPP3R1 PRADC1 PRCC PRCD PRDM15 PRDM8 PREP PRKAB2 PRKCSH PRMT2 PRMT7 PRORP PRPF4 PRPF6 PRRC2C PRSS22 PSD PSMD11 PSMD12 PSME4 PSMG3 PSMG4 PTCD3 PTGDS PTGES2 PTP4A2 PTPA PTPN18 PTPRN2 PTTG1 PUS1 PUS3 PWP2 PYROXD2 QRICH2 R3HCC1L RAB15 RAB21 RAB22A RAB5B RAB5IF RAB6A RABGEF1 RABL2A RAD50 RAD52 RAD9A RASGRP2 RASSF7 RBBP5 RBM19 RBM27 RBM34 RBM7 RBMX2 RBPJ RC3H1 RCAN1 RCC2 RCCD1 RDH11 RDH5 RDX RECQL4 RECQL5 REELD1 RELB REXO2 RFC5 RFPL2 RFXAP RGP1 RHBDL1 RHEBL1 RHOA RHOT2 RHPN1 RIC3 RILPL2 RIMOC1 RING1 RINL RIPK1 RIPK3 RLIM RNASEH1 RNF2 RNF20 RNF207 RNF31 RNF40 RNF41 RNF44 RNF8 RNPC3 ROBO3 RORC RPH3A RPL17 RPP14 RPS17 RPS4Y1 RSBN1L RSL1D1 RSPRY1 RSRP1 RSU1 RTCA RTF1 RTL8A RUNX1 RUSF1 SAFB SAMD10 SAPCD2 SAR1A SARM1 SARS2 SASH1 SBNO1 SCAF1 SCART1 SCLY SCML1 SCML4 SCNN1D SDCBP2 SDHC SDR39U1 SEC31B SEH1L SELENOW SEMA4F SEMA5A SERINC3 SERPINB9 SERPINE2 SETD3 SETD6 SETD7 SF3A1 SF3A3 SF3B2 SFI1 SFRP1 SFSWAP SFT2D2 SFXN3 SGSM2 SGSM3 SH2B1 SH3BGRL SH3GLB2 SHC2 SHD SHF SHFL SHISA4 SIGIRR SIGLEC15 SIVA1 SKIL SLC11A2 SLC16A1 SLC17A9 SLC23A2 SLC25A22 SLC25A25 SLC25A28 SLC25A35 SLC26A11 SLC26A6 SLC29A2 SLC2A6 SLC30A1 SLC35E1 SLC35E3 SLC35G1 SLC37A4 SLC38A6 SLC39A1 SLC39A10 SLC39A13 SLC39A9 SLC44A1 SLC4A1AP SLC5A2 SLC71A1 SLC7A6 SLC7A7 SLIT3 SMAD2 SMAP1 SMARCA4 SMCO4 SMG5 SMG7 SMIM10L2A SMIM14 SMIM7 SMPD2 SMU1 SMYD2 SNAP29 SND1 SNIP1 SNTB1 SNX14 SNX20 SOAT1 SOWAHC SOX8 SPAG5 SPAST SPATA20 SPATA33 SPATA6 SPECC1 SPEG SPG7 SPIN2B SPINT2 SPIRE1 SPMIP8 SPPL2A SPSB2 SREK1IP1 SRGAP2 SRGAP3 SRSF2 SRSF7 SS18L1 SSBP4 SSR1 ST13 STARD7 STAU1 STEEP1 STIM1 STIMATE STIMATE-MUSTN1 STIP1 STK24 STK25 STK36 STK4 STRIP1 STT3B SUFU SUGP2 SUGT1 SULT1A2 SUN1 SUPT6H SUPT7L SV2A SYAP1 SYCE1 SYCP2 SYNE4 SYNGAP1 SYPL1 SYS1 SYTL1 SZRD1 SZT2 TAF13 TAF1C TAF6L TAGLN TAMM41 TANGO6 TAOK2 TAOK3 TAPBPL TARBP1 TARBP2 TARS1 TAS2R14 TASL TATDN2 TBC1D10C TBC1D3L TBC1D4 TBCC TBCD TBCK TBL1XR1 TBL2 TCHP TCIRG1 TEFM TEKTIP1 TELO2 TENM1 TENT4A TENT5A TEPSIN TERF2 TEX2 TFG TG TGFB3 TGIF2 TGOLN2 THAP3 THBD THBS2 THNSL2 THOC6 THOP1 THRAP3 THUMPD2 THY1 TIAM1 TIMCC TIMM23B TIPE1 TLDC2 TM9SF3 TM9SF4 TMC6 TMC8 TMED10 TMED2 TMEM116 TMEM120B TMEM134 TMEM143 TMEM170A TMEM175 TMEM191B TMEM250 TMEM255A TMEM259 TMEM268 TMEM272 TMEM38A TMEM39B TMEM41A TMEM42 TMEM63A TMEM68 TMEM79 TMEM81 TMOD3 TMPRSS13 TMPRSS9 TMSB4Y TMT1A TMTC4 TNC TNFRSF25 TNFRSF4 TNK1 TNPO3 TNRC6B TOB1 TONSL TOP3B TOR1AIP2 TP53I13 TPBG TPM3 TRAF1 TRAF3IP3 TRAP1 TRAPPC13 TRAPPC2L TRIB2 TRIM17 TRIM24 TRIM3 TRIM46 TRIP12 TRIP4 TRMT1 TRMT10A TRMT1L TRMT5 TRMU TRO TROAP TRPV3 TSLIG2 TSLIG3B TSN TSNARE1 TSPAN17 TSPAN32 TTC24 TTC28 TTC31 TTF1 TTLL11 TTN TTPAL TUBB TUBG2 TUBGCP6 TULP4 TXK TXNDC9 TXNIP TXNL4B TXNRD3 TYK2 TYSND1 UBA7 UBAC2 UBASH3B UBE2H UBE2Z UBL3 UBR7 UBTF UBXN2A UBXN7 UCHL3 UCK1 UCKL1 UFSP1 ULK3 ULK4 UNC5CL UNK URB1 USF3 USP19 USP20 USP21 USP35 USP43 USP6 USP9Y UTY VAMP1 VARS2 VASN VCP VDAC1 VDAC2 VILL VIPR1 VKORC1L1 VLDLR VPS16 VPS26A VPS33A VPS35 VPS45 VPS52 VSIG10L VSIG2 WASF2 WASHC1 WDFY4 WDR27 WDR4 WDR59 WDR6 WDR62 WDR73 WDR77 WDR81 WDR90 WDR97 WDSUB1 WFIKKN1 WHRN WIPF2 WNK1 WNT1 WNT10B WNT16 WRAP73 XPNPEP3 XPR1 YARS1 YBEY YJU2B YKT6 YME1L1 YWHAB YWHAG YWHAH YWHAZ ZAP70 ZBTB7A ZC3H7A ZFHX3 ZFP28 ZFP57 ZFP91 ZFY ZFYVE1 ZFYVE28 ZMAT2 ZMAT3 ZMIZ2 ZMPSTE24 ZMYM3 ZMYND8 ZNF124 ZNF169 ZNF189 ZNF2 ZNF202 ZNF251 ZNF266 ZNF276 ZNF277 ZNF280C ZNF300 ZNF335 ZNF346 ZNF354B ZNF419 ZNF426 ZNF471 ZNF512B ZNF514 ZNF518B ZNF528 ZNF555 ZNF557 ZNF558 ZNF577 ZNF584 ZNF589 ZNF594 ZNF629 ZNF652 ZNF658 ZNF682 ZNF692 ZNF711 ZNF726 ZNF747 ZNF749 ZNF76 ZNF80 ZNF83 ZNF862 ZSCAN2 ZSWIM8 ZSWIM9
